Paper: PMC6307308
Source: Rummagene, which extracts columns of genes from supplementary tables. Genes are given as human symbols even where the study used another organism, and not in the table's order.

Column: main.nxml--Mix_type; main.nxml--Mixes
Caption: with hybrid fibers oven-dry density increases by the combination of fibers as shown in **Table 9**  Average oven dry density for FRFC mixesCC0C1C2C3C4C5C6
Genes (5): C6 C3 C4A C5 C2
